Source: Rummagene, which extracts columns of genes from supplementary tables. Genes are given as human symbols even where the study used another organism, and not in the table's order.

Genes (6): SLC35A2, SRD5A2, CEL, IFNG, CNR1, NT5E
Column: v1.xml-Table_1-Genes

Paper: PMC13509382
